Gene lists read by software from the paper's tables and supplementary files (Rummagene). Names were converted to human gene symbols, whatever the organism studied; row order is not kept.

Genes (38): ANAPC1 TCF7L2 WWOX PCSK1 DTX3L CDKAL1 HKDC1 LRRC7 RGS17 IGF1 CRYZL2P-SEC16B RPS9 LRP1B GCKR PSMD12 G6PC2 PCDH9 HS3ST2 SPTLC2 BACE2 PPP1R3B FOXA2 FAF1 CDH13 AQP10 DDHD1 KCNMB2 MYO18B KRT38 IQSEC1 GCK DBX2 SNX29 DPYSL2 ASTN2 SGO1 NRG3 MTNR1B
Column: v1.xml-Table_2-Nearest_gene

Paper: PMC12716172
